Paper: PMC3510497 (part 2 of 2)
Gene lists read by software from the paper's tables and supplementary files (Rummagene). Names were converted to human gene symbols, whatever the organism studied; row order is not kept.

Column: supp_gks888_nar-02158-v-2012-File012.xlsx-C4-2B_siAR_Downregulated-ENSG
Caption: Supplementary Data
Genes (1463): A1BG, A4GALT, AAMDC, ABAT, ABCC6, ABHD15, ABHD16B, ABHD17C, ABHD8, ABRACL, ABRAXAS1, ACAA2, ACACB, ACAP1, ACBD4, ACOT11, ACVR1, ADAM17, ADAMTS3, ADAMTS7, ADAMTSL3, ADAMTSL4, ADCY6, ADCY7, ADGRA2, ADGRB2, ADM2, ADNP2, ADORA2A, AFDN, AGER, AGPS, AGR2, AGXT, AHDC1, AIDA, ALDH1A3, ALDH2, ALDH3A1, ALOX15, ALPK1, AMER1, AMIGO1, AMIGO2, AMOT, AMT, AMZ1, ANAPC11, ANGPTL4, ANKRD10, ANKRD13A, ANKRD24, ANKRD27, ANKRD44, ANKS1B, ANKS6, ANO6, ANO7, ANP32E, AOC1, AOC2, APAF1, APBB1, APH1B, APLP1, APOLD1, APPL2, AR, ARF5, ARHGAP19, ARHGAP30, ARHGAP4, ARHGAP6, ARHGEF18, ARHGEF2, ARHGEF3, ARHGEF37, ARHGEF40, ARHGEF7, ARHGEF9, ARID5B, ARL4C, ARL4D, ARL6IP6, ARMCX6, ARNT2, ARRB1, ARRDC2, ARSG, ASAP1, ASAP2, ASAP3, ASCL2, ASF1B, ASNS, ASPM, ASPNAT, ASRGL1, ATF4, ATF7IP, ATOH8, ATP2A3, ATP2B4, ATP8B1, ATP8B2, ATP9B, AVIL, AXIN2, B3GLCT, B4GALNT1, BAG2, BARD1, BARX2, BAX, BBC3, BBS10, BBS2, BCAM, BCAR3, BCAT1, BCL10, BCL3, BCL6, BCL7C, BCORL1, BEND4, BEST1, BEX1, BEX4, BICRA, BICRAL, BIN3, BMERB1, BMF, BMP2K, BMP6, BMP7, BMP8A, BNIPL, BOC, BOD1, BOD1L1, BRCA2, BRME1, BTD, BTG1, BTG2, C10orf95, C11orf68, C11orf71, C14orf93, C1QL4, C1R, C1RL, C1orf116, C1orf174, C1orf21, C1orf52, C21orf58, C22orf23, C2orf68, C3orf18, C9orf152, C9orf72, CA11, CABIN1, CABP4, CACNA1D, CACNA1G, CACNB1, CACNB3, CALM1, CAMK2G, CAMK2N1, CANX, CAP1, CAPN3, CAPN5, CARD19, CARMIL2, CARNS1, CARS1, CASP2, CASP3, CASZ1, CBARP, CBLB, CBX5, CBX7, CCDC102A, CCDC14, CCDC171, CCDC183, CCDC28A, CCDC50, CCDC85A, CCDC88A, CCDC88B, CCHCR1, CCND1, CCNE1, CCNG2, CD27, CD37, CD9, CDC14A, CDC42BPA, CDC42EP4, CDCA3, CDCA4, CDCA7, CDCA7L, CDH3, CDHR5, CDK2, CDKN1A, CDKN1B, CDKN1C, CDKN2C, CDSN, CEBPB, CEBPG, CELSR2, CENATAC, CENPH, CENPI, CENPM, CENPO, CENPU, CEP170, CEP41, CERCAM, CERK, CERS6, CFAP126, CFAP144, CFAP68, CFD, CGN, CGNL1, CHAC1, CHAF1A, CHEK1, CHRM1, CHRNA7, CHST11, CHST12, CHST14, CHST15, CHST2, CHST3, CIB2, CIMAP1B, CKAP2L, CKLF, CKS2, CLCF1, CLCN4, CLDND2, CLEC11A, CLIC4, CLIP2, CLK4, CLMN, CLN8, CLSTN3, CMIP, CNFN, CNIH1, CNKSR2, CNPY4, CNTN2, COA5, COCH, COL18A1, COL1A1, COL4A2, COL5A1, COLEC12, COLQ, COXFA4L2, CPAMD8, CPAP, CPEB3, CPNE2, CPOX, CPS1, CPT1C, CRACR2B, CRAT, CREBRF, CRIP2, CROCC, CRTC2, CSKMT, CSPP1, CTBP2, CTCF, CTDSP1, CTDSP2, CTDSPL, CTNNBL1, CTSK, CTSV, CUEDC1, CXCL12, CXXC1, CXXC5, CYFIP2, CYP1A1, CYP1A2, CYSRT1, CYTH1, D2HGDH, DAAM2, DAPK1, DCAF12, DCAF15, DCLK1, DCLK2, DCLRE1B, DCST1, DDAH2, DDB2, DDHD2, DDIT4, DDIT4L, DEGS1, DEGS2, DEK, DENND3, DENND4B, DENND5B, DEPTOR, DESI2, DGAT2, DGCR2, DGKA, DGKD, DGLUCY, DHRS12, DHX35, DIP2A, DIP2C, DIXDC1, DLG5, DLX1, DLX3, DMTN, DNAAF9, DNAH2, DNAJB5, DNAJB6, DNAJC9, DNASE1, DNASE1L2, DNHD1, DNM1, DNMT3B, DOCK6, DOK1, DOK3, DOK7, DPF1, DPYSL2, DPYSL3, DPYSL5, DQX1, DRAM1, DSE, DSEL, DTX3, DTX4, DUS4L, DUSP1, DUSP15, DUSP2, DUSP4, DUSP5, DUT, DYNC1LI1, DZIP1, DZIP1L, E2F1, EDN2, EEPD1, EFCAB11, EFHD1, EFNA1, EFNA5, EFNB3, EFR3A, EFS, EGFR, EHHADH, EID2, EIF2D, EIF2S2, EIF3F, ELAPOR1, ELF3, ELF4, ELK3, ELL2, EMC10, EMID1, EML5, ENC1, ENHO, ENO2, ENO3, ENOX2, ENTPD2, ENTPD8, EPAS1, EPB41L1, EPB41L2, EPG5, EPHB2, EPHB3, EPHB6, ERBB3, ERC1, ERF, ESPN, ESYT2, ETNK2, ETV3, EVX1, EXO5, EXPH5, EZH2, F11R, FAM110C, FAM111A, FAM111B, FAM149A, FAM167B, FAM193B, FAM219B, FAM229B, FAM76B, FANCC, FAT4, FBF1, FBLN1, FBLN2, FBXO2, FBXO24, FBXO32, FBXO42, FBXW2, FCGRT, FCHSD1, FEV, FGD1, FGF13, FGFBP3, FGFR1, FHDC1, FKBP5, FKTN, FMC1, FMNL2, FMNL3, FMR1, FN1, FOXD2, FOXN3, FOXO1, FOXP1, FOXQ1, FRAT1, FRMD5, FRMPD2, FRS3, FSTL1, FSTL3, FTH1, FUZ, FXYD3, FXYD5, FZD2, FZD4, FZD7, GAB1, GABARAPL1, GABRB3, GADD45A, GADD45G, GAR1, GARIN1A, GARS1, GCLM, GDE1, GDF1, GDF15, GDF9, GGT1, GIGYF1, GIPC1, GJD3, GLDN, GLTPD2, GLUL, GLYATL1, GLYATL2, GLYCTK, GLYR1, GMFB, GNA14, GNB1, GNB5, GNG13, GOLGA1, GPA33, GPC2, GPC6, GPN3, GPNMB, GPR137B, GPR153, GPRASP2, GPRIN2, GRAMD1C, GRB7, GRHL2, GRIN2D, GRIN3A, GSAP, GSDME, GSN, GTF2E1, GTF2IRD1, H1-0, H1-10, HACL1, HASPIN, HAUS4, HAUS6, HCFC1, HCFC1R1, HDAC3, HDAC4, HDAC5, HDAC6, HDGFL3, HECA, HELLS, HELQ, HEMK1, HES2, HIF1AN, HILPDA, HINT2, HIP1, HIVEP3, HJURP, HMG20A, HMGB1, HMGB2, HMGB3, HMOX1, HNRNPA1L2, HNRNPH3, HOOK3, HOXA11, HOXA13, HOXA5, HOXB6, HOXB9, HOXC12, HOXC13, HOXC4, HOXC9, HR, HS3ST3B1, HSD17B11, HSD17B14, HSP90AA1, HSPA1L, HSPD1, HYCC1, IARS1, ID1, ID2, ID3, ID4, IER5L, IFI27L2, IFRD2, IFT46, IFT80, IGF1R, IGFBP3, IKZF2, IKZF4, IL17RC, IL17RD, IL18BP, IL1R1, IL6ST, INPP5J, INPP5K, IQCN, IQGAP1, IQGAP2, IQGAP3, IRF5, IRF6, IRS1, IRS2, ISYNA1, ITGA3, ITGB4, ITGB7, ITIH4, ITPRIP, ITPRIPL2, JADE2, JAKMIP1, JAM3, JDP2, JOSD1, JUNB, KANK3, KANSL1L, KATNAL1, KAZALD1, KBTBD7, KCNG1, KCNH2, KCNIP2, KCNIP3, KCNJ13, KCNK13, KCNMB3, KCNMB4, KCNN2, KCNQ1, KCTD11, KCTD17, KCTD2, KDM3B, KHDC1, KHK, KHNYN, KIAA0513, KIF13B, KIF18B, KIF1A, KIF20A, KIF23, KIF26A, KIF2C, KIF3B, KIF3C, KIF7, KITLG, KLB, KLF11, KLF13, KLF4, KLF5, KLHL24, KLHL3, KLHL5, KLK2, KNL1, KRABD2, KRABD3, KRAS, KRT222, KRT80, KRTAP5-1, LAMA5, LAMB2, LAPTM4A, LARP6, LCAT, LCMT1, LDLRAD3, LDOC1, LEF1, LFNG, LIF, LIMD2, LIPA, LLGL2, LMNTD2, LMTK1, LMTK3, LOXL1, LOXL2, LPIN2, LPXN, LRATD2, LRP1, LRP4, LRRC23, LRRC41, LRRC49, LRRC4C, LRRC7, LRRC75B, LRRC8D, LRRCC1, LRRN1, LRRN2, LSM14B, LTBP2, LTBP4, LTO1, LUZP2, LYSMD1, LYSMD4, MAB21L4, MACIR, MACROH2A2, MAD2L2, MAGED2, MAL2, MAML3, MAMLD1, MAN2A1, MAP1B, MAP3K12, MAP3K3, MAP6D1, MAPK7, MARK1, MAST3, MAST4, MATN2, MB, MBD6, MBLAC1, MBNL3, MBOAT1, MCM5, MCU, MDGA1, MDH1B, MDK, MED12L, MED30, MED9, MEF2D, MESP2, MET, MEX3B, MEX3D, MFGE8, MFSD6, MICAL1, MICU3, MID1, MINDY1, MKRN3, MKS1, MLF1, MMP11, MMP16, MMP24, MOB2, MOCS1, MORF4L1, MORF4L2, MOSPD3, MPL, MPRIP, MRAS, MSANTD4, MSI2, MSL2, MSX2, MT2A, MTHFD2, MTHFD2L, MTUS1, MUC4, MUC6, MUTYH, MXD3, MYCL, MYH10, MYL6B, MYLK, MYO1F, MYRF, MYRIP, MZB1, N4BP2L1, N4BP3, NAALADL2, NAB1, NAP1L2, NAPB, NAV3, NCK2, NCKAP5L, NDUFC2, NEB, NEBL, NECAP2, NECTIN4, NEDD9, NEIL1, NES, NFIB, NFKB1, NFYB, NGEF, NIBAN1, NINL, NIPAL3, NISCH, NKIRAS2, NKX3-1, NKX3-2, NLGN1, NLGN2, NMNAT2, NNT, NOS3, NOTCH3, NPAS1, NPHP4, NPIPB13, NPTX2, NPTXR, NR4A1, NR4A2, NREP, NRGN, NRM, NRXN3, NSG1, NT5DC3, NTAN1, NTN3, NTNG1, NTRK2, NTSR1, NUDT13, NUDT15, NUP50, NUP54, NUPR1, NWD1, NXPE3, NXPH4, OAT, OAZ2, OCRL, ODAD3, OGDHL, OPRK1, OPRL1, ORAI2, ORAI3, ORC1, OSTM1, OTUD5, OVOL1, P3H2, PABPC1L, PABPC5, PACS1, PACSIN1, PAFAH1B1, PAFAH1B2, PAK1, PAK3, PALLD, PALM2AKAP2, PAN2, PARD6G, PARN, PARP3, PAX1, PBLD, PBX1, PCDH7, PCDHGA2, PCED1B, PCF11, PCK2, PCMTD2, PCOLCE, PCSK4, PDE10A, PDE4DIP, PDGFA, PDGFRL, PDK2, PDLIM2, PDPR, PDZD4, PEAK1, PEG3, PELI2, PER3, PEX11G, PEX39, PFKFB4, PGM1, PHF1, PHF19, PHF7, PHGDH, PHLDB1, PHLDB2, PI4K2B, PIGZ, PIK3AP1, PIK3CD, PIM1, PKD2, PKIG, PLA2G12A, PLA2G2A, PLA2G6, PLCB1, PLCB4, PLCD1, PLCG2, PLCH1, PLEKHA2, PLEKHA3, PLEKHA6, PLEKHG2, PLEKHG4, PLEKHG4B, PLEKHM2, PLIN4, PLP2, PLPP1, PLXDC1, PMEL, PNRC1, POLD3, POLE3, POPDC1, POU2F3, PPARGC1A, PPARGC1B, PPCDC, PPIP5K2, PPM1M, PPP1CB, PPP1R13L, PPP1R15A, PPP1R18, PPP1R1B, PPP1R26, PPP1R9A, PPP6R3, PRAC1, PREPL, PREX2, PRIMA1, PRKCA, PRKCH, PRKD3, PRKX, PRMT2, PROSER1, PRPF40B, PRPH, PRR16, PRR19, PRRT3, PRSS16, PRUNE2, PSCA, PSIP1, PSPH, PSRC1, PTK6, PTK7, PTMS, PTPN11, PTPN21, PTPRB, PTPRCAP, PTPRF, PTPRJ, PTPRM, PTPRU, PURB, PXDC1, PXYLP1, PYGL, PYURF, QKI, QSER1, RAB12, RAB31, RAB39B, RAB3B, RAB3IL1, RAB8B, RABL2B, RACGAP1, RAD17, RAD54L, RAI14, RAI2, RALGPS1, RAP1GAP, RAP1GAP2, RARA, RARG, RASD2, RASEF, RASGRP1, RASSF2, RBBP4, RBBP8, RBFOX2, RBL1, RBP5, RCAN2, RCAN3, RCBTB2, RCN1, RCN3, RCOR2, RECQL5, REEP2, RELL1, RELN, REPS2, RERE, RESF1, RFWD3, RFX2, RFXAP, RGMA, RGS3, RGS9BP, RHOB, RHPN2, RILP, RIMKLB, RIMS3, RNASEH2B, RNF157, RNF166, RNF170, RNF220, RNF24, RNF38, RNF43, ROBO3, ROM1, ROR2, RP9, RPA2, RPH3AL, RPP25, RRAGC, RRAS2, RRM2B, RTL8A, RTN1, RTN4R, RTN4RL1, RTN4RL2, RTTN, S100PBP, S1PR3, SAGE1, SALL2, SAMD1, SAMD11, SAMD13, SAMD14, SARS1, SAT1, SAV1, SAXO5, SCD5, SCNN1A, SCNN1D, SCUBE3, SDC1, SDC2, SDCBP, SDHAF1, SEC23A, SELENBP1, SEMA3F, SEMA4A, SEMA4C, SEMA4D, SEMA6D, SEPSECS, SEPTIN1, SEPTIN10, SEPTIN3, SERPINE2, SERPINH1, SERTAD2, SESN2, SESTD1, SETBP1, SETD5, SETD7, SETMAR, SEZ6, SFI1, SGK1, SGPL1, SH2B3, SH3PXD2B, SH3YL1, SHANK2, SHB, SHC2, SHF, SHMT1, SHROOM1, SIRT5, SIVA1, SIX5, SKA1, SKAP2, SKP2, SLAIN1, SLC11A1, SLC12A4, SLC12A6, SLC16A2, SLC1A1, SLC1A4, SLC1A5, SLC22A3, SLC23A1, SLC24A1, SLC25A24, SLC25A29, SLC35B4, SLC38A3, SLC40A1, SLC47A2, SLC4A11, SLC4A3, SLC5A1, SLC66A2, SLC6A9, SLC7A1, SLC7A11, SLC9A3, SLCO2A1, SLFN5, SLPI, SLX4IP, SMAD3, SMAD6, SMAD9, SMARCA1, SMARCD1, SMO, SMOX, SMPD1, SMUG1, SNAP23, SNED1, SNX21, SNX3, SOCS2, SOD3, SORL1, SOX11, SOX13, SOX4, SOX9, SP4, SP6, SPATA18, SPECC1L, SPEG, SPHK1, SPIN4, SPINDOC, SPOCK2, SPTB, SPTBN1, SPTBN4, SPTLC3, SRBD1, SRMS, SRP19, SRRM3, SSTR5, ST3GAL2, ST6GALNAC1, STAC, STAC3, STARD3NL, STAT5A, STBD1, STC2, STMN1, STOML1, STON1-GTF2A1L, STON2, STYK1, SULT2B1, SUMF1, SUN2, SUSD1, SVIL, SWAP70, SYAP1, SYCE2, SYCP3, SYNE2, SYNE3, SYNGAP1, SYNGR3, SYNJ2, SYNM, SYNPO, SYT17, SYTL4, TACC1, TACC2, TACR2, TACSTD2, TAPBPL, TAX1BP3, TBC1D5, TBL1X, TBL1XR1, TBP, TCEA2, TCEA3, TCEAL3, TCF19, TCF3, TCTN1, TEAD2, TEAD3, TEDC1, TENM2, TENM4, TES, TET1, TFDP2, TFEB, TGIF1, TGM2, TGOLN2, THAP8, THBS1, THBS3, THBS4, THNSL2, THOC6, THRA, THSD4, THUMPD1, THYN1, TIAM1, TIFA, TIGD7, TIMP2, TJP1, TJP3, TLCD5, TLE1, TLE2, TLL2, TLN2, TMCC2, TMEM107, TMEM129, TMEM131, TMEM170B, TMEM184B, TMEM184C, TMEM187, TMEM223, TMEM243, TMEM263, TMEM37, TMEM39B, TMEM44, TMEM53, TMEM59L, TMEM79, TMEM81, TMEM86A, TMOD1, TMOD2, TMPRSS13, TMSB10, TMTC1, TNC, TNFAIP2, TNNI1, TNNT1, TNS1, TNS2, TNS3, TOP6BL, TOR4A, TOX2, TP53I11, TP53I3, TPBG, TPM2, TPM4, TRADD, TRIB2, TRIB3, TRIM13, TRIM17, TRIM2, TRIM29, TRIM37, TRIM45, TRIM46, TRIM47, TRIM56, TRIM59, TRIM68, TRIM7, TRIP6, TROAP, TRPS1, TRPV6, TRUB1, TSC22D1, TSC22D3, TSHZ2, TSKU, TSPAN1, TSPAN15, TSPAN9, TSPOAP1, TSPYL4, TSSK6, TTBK2, TTC23, TTC36, TTC6, TTLL1, TUB, TUBA1A, TUBB4A, TUSC1, TWF1, TYMS, UAP1L1, UBALD2, UBE2C, UBFD1, UBLCP1, UBR7, UCK1, UHMK1, UIMC1, UNC5A, UNC5B, UPK1A, UPK2, UPK3A, USP14, USP21, UXT, VANGL1, VANGL2, VASH1, VAV3, VBP1, VCX, VGLL4, VIM, VIPR2, VPS13C, VPS37D, VPS72, VWA7, WBP1L, WDR62, WDR72, WLS, WNT3, WNT7B, WNT9A, WWC2, XAB2, XRCC1, XRCC3, YEATS4, YES1, YPEL1, YPEL3, ZBTB12, ZBTB16, ZBTB18, ZBTB3, ZBTB34, ZBTB43, ZBTB46, ZBTB47, ZBTB8A, ZDHHC13, ZDHHC14, ZDHHC20, ZFAND2B, ZFHX3, ZFHX4, ZFP36, ZFP36L1, ZFP36L2, ZFP37, ZFYVE19, ZGLP1, ZKSCAN5, ZMAT1, ZMIZ1, ZMYM3, ZMYND10, ZNF133, ZNF165, ZNF185, ZNF211, ZNF219, ZNF250, ZNF300, ZNF334, ZNF33B, ZNF341, ZNF347, ZNF354C, ZNF358, ZNF365, ZNF391, ZNF444, ZNF483, ZNF501, ZNF514, ZNF524, ZNF532, ZNF557, ZNF579, ZNF580, ZNF594, ZNF599, ZNF629, ZNF695, ZNF704, ZNF707, ZNF765, ZNF772, ZNF792, ZNF836, ZNF90

Column: supp_gks888_nar-02158-v-2012-File012.xlsx-C4-2B_siAR_Downregulated-NAME
Caption: Supplementary Data
Genes (1469): A1BG, A4GALT, AAMDC, ABAT, ABCC6, ABHD16B, ABHD17C, ABHD8, ABRACL, ABRAXAS1, ACAA2, ACACB, ACAP1, ACBD4, ACOT11, ACVR1, ADAM17, ADAMTS3, ADAMTS7, ADAMTSL3, ADAMTSL4, ADCY6, ADCY7, ADGRA2, ADGRB2, ADM2, ADNP2, ADORA2A, AFDN, AGER, AGPS, AGR2, AGXT, AHDC1, AIDA, ALDH1A3, ALDH2, ALDH3A1, ALOX15, ALPK1, AMER1, AMIGO1, AMIGO2, AMOT, AMT, AMZ1, ANAPC11, ANGPTL4, ANKRD10, ANKRD13A, ANKRD24, ANKRD27, ANKRD34A, ANKRD44, ANKS1B, ANKS6, ANO6, ANO7, ANP32E, AOC2, APAF1, APBB1, APH1B, APLP1, APOLD1, APPL2, AR, ARF5, ARHGAP19, ARHGAP30, ARHGAP4, ARHGAP6, ARHGEF18, ARHGEF2, ARHGEF25, ARHGEF3, ARHGEF7, ARHGEF9, ARID5B, ARL4C, ARL4D, ARL6IP6, ARMCX6, ARNT2, ARRB1, ARRDC2, ARSG, ASAP1, ASAP2, ASAP3, ASCL2, ASF1B, ASL, ASNS, ASPM, ASPNAT, ASRGL1, ATF4, ATF7IP, ATOH8, ATP2A3, ATP2B4, ATP8B1, ATP8B2, ATP9B, AVIL, AXIN2, B3GLCT, B4GALNT1, BAG2, BAHCC1, BARD1, BARX2, BAX, BBC3, BBS10, BBS2, BCAM, BCAR3, BCAT1, BCL10, BCL3, BCL6, BCL7C, BCORL1, BEND4, BEST1, BEX1, BEX4, BICRA, BICRAL, BIN3, BMERB1, BMF, BMP2K, BMP6, BMP7, BMP8A, BNIPL, BOC, BOD1, BOD1L1, BRCA2, BRME1, BTD, BTG1, BTG2, C10orf95, C11orf68, C11orf71, C14orf93, C1QL4, C1R, C1RL, C1orf116, C1orf174, C1orf21, C1orf210, C1orf52, C21orf58, C22orf23, C2orf68, C3orf18, C9orf152, C9orf72, CA11, CABIN1, CABP4, CACNA1D, CACNA1G, CACNB1, CACNB3, CALM1, CAMK2G, CAMK2N1, CANX, CAP1, CAPN3, CAPN5, CARD19, CARMIL2, CARNS1, CARS1, CASP2, CASP3, CASZ1, CBARP, CBLB, CBX5, CBX7, CCDC102A, CCDC14, CCDC171, CCDC183, CCDC28A, CCDC50, CCDC85A, CCDC88A, CCDC88B, CCHCR1, CCND1, CCNE1, CCNG2, CD24, CD27, CD37, CD9, CDC14A, CDC42BPA, CDC42EP4, CDCA3, CDCA4, CDCA7, CDCA7L, CDH3, CDHR5, CDK2, CDKN1A, CDKN1B, CDKN1C, CDKN2C, CDSN, CEBPB, CEBPG, CELSR2, CENATAC, CENPH, CENPI, CENPM, CENPO, CENPU, CEP170, CEP41, CERCAM, CERK, CERS6, CFAP126, CFAP144, CFAP68, CFD, CGN, CGNL1, CHAC1, CHAF1A, CHEK1, CHRM1, CHRNA7, CHST11, CHST12, CHST14, CHST15, CHST2, CHST3, CIB2, CIMAP1B, CKAP2L, CKLF, CKS2, CLCF1, CLCN4, CLDND2, CLEC11A, CLIC4, CLIP2, CLK4, CLMN, CLN8, CLSTN3, CMIP, CNFN, CNIH1, CNKSR2, CNPY4, CNTN2, COA5, COCH, COL18A1, COL1A1, COL4A2, COL5A1, COLEC12, COLQ, COXFA4L2, CPAMD8, CPAP, CPEB3, CPNE2, CPOX, CPS1, CPT1C, CRACR2B, CRAT, CREBRF, CRIP2, CROCC, CRTC2, CSKMT, CSPP1, CTBP2, CTCF, CTDSP1, CTDSP2, CTDSPL, CTNNBL1, CTSK, CTSV, CUEDC1, CXCL12, CXXC1, CXXC5, CYFIP2, CYP1A1, CYP1A2, CYSRT1, CYTH1, D2HGDH, DAAM2, DAPK1, DCAF12, DCLK1, DCLK2, DCLRE1B, DCP1A, DCST1, DDAH2, DDB2, DDHD2, DDIT4, DDIT4L, DEGS1, DEGS2, DEK, DENND11, DENND3, DENND4B, DENND5B, DEPTOR, DESI2, DGAT2, DGCR2, DGKA, DGKD, DGLUCY, DHRS12, DHX35, DIP2A, DIP2C, DIXDC1, DLG5, DLX1, DLX3, DMTN, DNAAF9, DNAH2, DNAJB5, DNAJB6, DNAJC9, DNASE1, DNASE1L2, DNHD1, DNM1, DNMT3B, DOCK6, DOK1, DOK3, DOK7, DPF1, DPYSL2, DPYSL3, DPYSL5, DQX1, DRAM1, DSE, DSEL, DTX3, DTX4, DUS4L, DUSP1, DUSP15, DUSP2, DUSP4, DUSP5, DUT, DYNC1LI1, DYNLL2, DZIP1, DZIP1L, E2F1, EDN2, EEPD1, EFCAB11, EFHD1, EFNA1, EFNA5, EFNB3, EFR3A, EFS, EGFR, EHHADH, EID2, EIF2S2, EIF3F, ELAPOR1, ELF3, ELF4, ELK3, ELL2, EMC10, EMID1, EML5, ENC1, ENHO, ENO2, ENO3, ENOX2, ENTPD2, ENTPD8, EPAS1, EPB41L1, EPB41L2, EPG5, EPHB2, EPHB3, EPHB6, ERBB3, ERC1, ERF, ESPN, ESYT2, ETNK2, ETV3, EVX1, EXO5, EXPH5, EZH2, F11R, FAM110C, FAM111A, FAM111B, FAM149A, FAM167B, FAM219B, FAM229B, FAM76B, FANCC, FAT4, FBF1, FBLN1, FBLN2, FBXO2, FBXO24, FBXO32, FBXO42, FBXW2, FCGRT, FCHSD1, FEV, FGD1, FGF13, FGFBP3, FGFR1, FHDC1, FKBP5, FKTN, FMNL2, FMNL3, FMR1, FN1, FOXD2, FOXN3, FOXO1, FOXP1, FOXQ1, FRAT1, FRMD5, FRMPD2, FRS3, FSTL1, FSTL3, FTH1, FUZ, FXYD3, FXYD5, FZD2, FZD4, FZD7, GAB1, GABARAPL1, GABRB3, GADD45A, GADD45G, GAR1, GARIN1A, GCLM, GDE1, GDF1, GDF15, GDF9, GGT1, GIGYF1, GIPC1, GJD3, GLDN, GLTPD2, GLUL, GLYATL1, GLYATL2, GLYCTK, GLYR1, GMFB, GNA14, GNB1, GNB5, GNG13, GOLGA1, GPA33, GPC2, GPC6, GPN3, GPNMB, GPR137B, GPR153, GPRASP2, GPRIN2, GRAMD1C, GRB7, GRHL2, GRIN2D, GRIN3A, GSAP, GSDME, GSN, GTF2E1, GTF2IRD1, H1-0, H1-10, H4C5, HACL1, HASPIN, HAUS4, HAUS6, HCFC1, HCFC1R1, HDAC3, HDAC4, HDAC5, HDAC6, HDGFL3, HECA, HELLS, HELQ, HEMK1, HES2, HIF1AN, HILPDA, HINT2, HIP1, HIVEP3, HJURP, HMG20A, HMGB1, HMGB2, HMGB3, HMOX1, HNRNPA1L2, HNRNPH3, HOOK3, HOXA11, HOXA13, HOXA5, HOXB6, HOXB9, HOXC12, HOXC13, HOXC4, HOXC9, HR, HS3ST3B1, HSD17B11, HSD17B14, HSP90AA1, HSPA1L, HSPD1, HYCC1, IARS1, ID1, ID2, ID3, ID4, IER5L, IFI27L2, IFRD2, IFT46, IFT80, IGF1R, IGFBP3, IKBKE, IKZF2, IKZF4, IL17RC, IL17RD, IL18BP, IL1R1, IL6ST, INPP5J, INPP5K, IQCN, IQGAP1, IQGAP2, IQGAP3, IRF5, IRF6, IRS1, IRS2, ISYNA1, ITGA3, ITGB4, ITGB7, ITIH4, ITPRIP, ITPRIPL2, JADE2, JAKMIP1, JAM3, JDP2, JOSD1, JUNB, KANK3, KANSL1L, KATNAL1, KAZALD1, KBTBD7, KCNG1, KCNH2, KCNIP2, KCNIP3, KCNJ13, KCNK13, KCNMB3, KCNMB4, KCNN2, KCNQ1, KCTD11, KCTD17, KCTD2, KCTD7, KDM3B, KHK, KHNYN, KIAA0513, KIF13B, KIF18B, KIF1A, KIF20A, KIF23, KIF26A, KIF2C, KIF3B, KIF3C, KIF7, KIFC1, KITLG, KLB, KLF11, KLF13, KLF4, KLF5, KLHL24, KLHL3, KLHL5, KLK2, KNL1, KRABD2, KRABD3, KRAS, KRT222, KRT80, KRTAP5-1, LAMA5, LAMB2, LAPTM4A, LARP6, LCAT, LCMT1, LDLRAD3, LDOC1, LEF1, LFNG, LGTN, LIF, LIMD2, LIPA, LIX1L, LLGL2, LMNTD2, LMTK1, LMTK3, LOXL1, LOXL2, LPIN2, LPXN, LRATD2, LRP1, LRP4, LRRC23, LRRC41, LRRC49, LRRC4C, LRRC7, LRRC75B, LRRC8D, LRRCC1, LRRN1, LRRN2, LSM14B, LTBP2, LTBP4, LTO1, LUZP2, LYSMD1, LYSMD4, MAB21L4, MACIR, MACROH2A2, MAD2L2, MAGED2, MAGIX, MAL2, MAML3, MAMLD1, MAN2A1, MAP1B, MAP3K12, MAP3K3, MAP6D1, MAPK7, MARK1, MAST3, MAST4, MATN2, MB, MBD6, MBNL3, MBOAT1, MCM5, MCU, MDGA1, MDH1B, MDK, MED12L, MED30, MED9, MEF2D, MESP2, MET, MEX3A, MEX3B, MEX3D, MFGE8, MFSD6, MICAL1, MICU3, MID1, MINDY1, MKRN3, MKS1, MLF1, MMP11, MMP16, MMP24, MOCS1, MORF4L1, MORF4L2, MOSPD3, MPL, MPRIP, MRAS, MSANTD4, MSI2, MSL2, MSX2, MT2A, MTFP1, MTHFD2, MTHFD2L, MTUS1, MUC4, MUC6, MUTYH, MXD3, MYCL, MYH10, MYL6B, MYLK, MYO1F, MYRF, MYRIP, N4BP2L1, N4BP3, NAALADL2, NAB1, NAP1L2, NAPB, NAV3, NCK2, NCKAP5L, NDUFA7, NDUFC2, NEB, NEBL, NECAP2, NECTIN4, NEDD9, NEIL1, NES, NFIB, NFKB1, NFYB, NGEF, NIBAN1, NINL, NIPAL3, NISCH, NKIRAS2, NKX3-1, NKX3-2, NLGN1, NLGN2, NMNAT2, NNT, NOS3, NOTCH3, NPAS1, NPHP4, NPTX2, NPTXR, NR4A1, NR4A2, NREP, NRGN, NRM, NRXN3, NSG1, NT5DC3, NTAN1, NTN3, NTNG1, NTRK2, NTSR1, NUDT13, NUDT15, NUP50, NUP54, NUPR1, NWD1, NXPE3, NXPH4, OAT, OAZ2, OCRL, ODAD3, OGDHL, OPRK1, OPRL1, ORAI2, ORAI3, ORC1, OSTM1, OTUD5, OVOL1, P3H2, PABPC1L, PABPC5, PACS1, PACSIN1, PAFAH1B1, PAFAH1B2, PAK1, PAK3, PALLD, PALM2AKAP2, PAN2, PARD6G, PARN, PARP3, PAX1, PBLD, PBX1, PCDH7, PCDHGA12, PCED1B, PCF11, PCK2, PCMTD2, PCOLCE, PCSK4, PDE10A, PDE4DIP, PDGFA, PDGFRL, PDK2, PDLIM2, PDPR, PDZD4, PEAK1, PELI2, PER3, PEX11G, PEX39, PFKFB4, PGM1, PHF1, PHF19, PHF7, PHGDH, PHLDB1, PI4K2B, PIGY, PIGZ, PIK3AP1, PIK3CD, PIM1, PKD2, PKIG, PLA2G12A, PLA2G2A, PLA2G6, PLCB1, PLCB4, PLCD1, PLCG2, PLCH1, PLCXD2, PLEKHA2, PLEKHA3, PLEKHA6, PLEKHG2, PLEKHG4, PLEKHG4B, PLEKHM2, PLEKHO2, PLIN4, PLP2, PLPP1, PLXDC1, PMEL, PNRC1, POLD3, POLE3, POPDC1, POU2F3, PPARGC1A, PPARGC1B, PPCDC, PPIP5K2, PPM1M, PPP1CB, PPP1R13L, PPP1R15A, PPP1R18, PPP1R1B, PPP1R26, PPP1R9A, PPP6R3, PRAC1, PRAF2, PREPL, PREX2, PRICKLE4, PRIMA1, PRKCA, PRKCH, PRKD3, PRKX, PRMT2, PROSER1, PRPF40B, PRPH, PRR16, PRR19, PRRT3, PRSS16, PRUNE2, PSCA, PSIP1, PSPH, PSRC1, PTK6, PTK7, PTMS, PTPN11, PTPN21, PTPRB, PTPRCAP, PTPRF, PTPRJ, PTPRM, PTPRU, PURB, PXDC1, PXYLP1, PYGL, QKI, QSER1, RAB12, RAB31, RAB39B, RAB3B, RAB3IL1, RAB8B, RABL2B, RACGAP1, RAD17, RAD54L, RAI14, RAI2, RALGPS1, RAP1GAP, RAP1GAP2, RARA, RARG, RASD2, RASEF, RASGRP1, RASSF2, RBBP4, RBBP8, RBFOX2, RBL1, RBP5, RCAN2, RCAN3, RCBTB2, RCN1, RCN3, RCOR2, RECQL5, REEP2, RELL1, RELN, REPS2, RERE, RESF1, RFWD3, RFX2, RFXAP, RGMA, RGS3, RGS9BP, RHOB, RHPN2, RILP, RIMKLB, RIMS3, RNASEH2B, RNF157, RNF166, RNF170, RNF220, RNF24, RNF38, RNF43, ROBO3, ROM1, ROR2, RP9, RPA2, RPH3AL, RPP25, RRAGC, RRAS2, RRM2B, RTEL1, RTL8A, RTN1, RTN4R, RTN4RL1, RTN4RL2, RTTN, S100PBP, S1PR3, SAGE1, SALL2, SAMD1, SAMD11, SAMD13, SAMD14, SAT1, SAV1, SAXO5, SCD5, SCNN1A, SCNN1D, SCUBE3, SDC1, SDC2, SDCBP, SEC23A, SELENBP1, SEMA3F, SEMA4A, SEMA4C, SEMA4D, SEMA6D, SEPSECS, SERPINE2, SERPINH1, SERTAD2, SESN2, SESTD1, SETBP1, SETD5, SETD7, SETMAR, SEZ6, SFI1, SGK1, SGPL1, SH2B3, SH3PXD2B, SH3YL1, SHANK2, SHB, SHC2, SHF, SHMT1, SHROOM1, SIRT5, SIVA1, SIX5, SKA1, SKAP2, SKP2, SLAIN1, SLC11A1, SLC12A4, SLC12A6, SLC16A2, SLC1A1, SLC1A4, SLC1A5, SLC22A3, SLC23A1, SLC24A1, SLC25A24, SLC25A29, SLC35B4, SLC38A3, SLC40A1, SLC47A2, SLC4A11, SLC4A3, SLC5A1, SLC66A2, SLC6A9, SLC7A1, SLC7A11, SLC9A3, SLCO2A1, SLFN5, SLPI, SLX4IP, SMAD3, SMAD6, SMAD9, SMARCA1, SMARCD1, SMIM3, SMO, SMOX, SMPD1, SMUG1, SNAP23, SNED1, SNX21, SNX3, SOCS2, SOD3, SORL1, SOX11, SOX13, SOX4, SOX9, SP4, SP6, SPATA18, SPECC1L, SPEG, SPHK1, SPIN4, SPINDOC, SPOCK2, SPTB, SPTBN1, SPTBN4, SPTLC3, SRBD1, SRCIN1, SRMS, SRP19, SSTR5, ST3GAL2, ST6GALNAC1, STAC, STAC3, STARD3NL, STAT5A, STBD1, STC2, STMN1, STOML1, STON1-GTF2A1L, STON2, STYK1, SULT2B1, SUMF1, SUN2, SUSD1, SVIL, SWAP70, SYAP1, SYCE2, SYCP3, SYNE2, SYNE3, SYNGAP1, SYNGR3, SYNJ2, SYNM, SYNPO, SYT17, SYTL4, TACC1, TACC2, TACR2, TACSTD2, TAPBPL, TAX1BP3, TBC1D5, TBL1X, TBL1XR1, TBP, TCEA2, TCEA3, TCEAL3, TCF19, TCF3, TCTN1, TEAD2, TEAD3, TEDC1, TENM2, TENM4, TES, TET1, TFDP2, TFEB, TGIF1, TGM2, TGOLN2, THAP8, THBS1, THBS3, THBS4, THNSL2, THOC6, THRA, THSD4, THUMPD1, THYN1, TIAM1, TIFA, TIGD7, TIMP2, TJP1, TJP3, TLCD5, TLE1, TLE2, TLL2, TLN2, TMCC2, TMEM107, TMEM129, TMEM131, TMEM170B, TMEM184B, TMEM184C, TMEM187, TMEM223, TMEM243, TMEM263, TMEM37, TMEM39B, TMEM44, TMEM53, TMEM59L, TMEM79, TMEM81, TMEM86A, TMOD1, TMOD2, TMPRSS13, TMSB10, TMTC1, TNC, TNFAIP2, TNNI1, TNNT1, TNS1, TNS2, TNS3, TOP6BL, TOR4A, TOX2, TP53I11, TP53I3, TPBG, TPM2, TPM4, TRADD, TRIB2, TRIB3, TRIM13, TRIM17, TRIM2, TRIM29, TRIM37, TRIM45, TRIM46, TRIM47, TRIM56, TRIM59, TRIM68, TRIM7, TRIP6, TROAP, TRPS1, TRPV6, TRUB1, TSC22D1, TSC22D3, TSHZ2, TSKU, TSPAN1, TSPAN15, TSPAN9, TSPOAP1, TSPYL4, TSSK6, TTBK2, TTC23, TTC36, TTC6, TTLL1, TUB, TUBA1A, TUSC1, TWF1, TXNIP, TYMS, UAP1L1, UBALD2, UBE2C, UBFD1, UBLCP1, UBR7, UCK1, UHMK1, UIMC1, UNC5A, UNC5B, UPK1A, UPK2, UPK3A, UPK3B, USP14, USP21, UXT, VANGL1, VANGL2, VASH1, VAV3, VBP1, VCX, VGLL4, VIM, VIPR2, VPS13C, VPS37D, VPS72, VWA7, WBP1L, WDR62, WDR72, WLS, WNT3, WNT7B, WNT9A, WWC2, XAB2, XRCC1, XRCC3, YEATS4, YES1, YPEL1, YPEL3, ZBTB12, ZBTB16, ZBTB18, ZBTB3, ZBTB34, ZBTB43, ZBTB46, ZBTB47, ZBTB8A, ZDHHC13, ZDHHC14, ZDHHC20, ZFAND2B, ZFHX3, ZFHX4, ZFP36, ZFP36L1, ZFP36L2, ZFP37, ZFYVE19, ZIM2, ZKSCAN5, ZMAT1, ZMIZ1, ZMYM3, ZMYND10, ZNF133, ZNF165, ZNF185, ZNF211, ZNF219, ZNF250, ZNF253, ZNF300, ZNF334, ZNF33B, ZNF341, ZNF347, ZNF354C, ZNF358, ZNF365, ZNF391, ZNF444, ZNF483, ZNF501, ZNF514, ZNF524, ZNF532, ZNF557, ZNF579, ZNF580, ZNF594, ZNF599, ZNF629, ZNF695, ZNF704, ZNF707, ZNF765, ZNF772, ZNF792, ZNF836, ZSCAN31
